Paper: PMC11383530
Gene lists read by software from the paper's tables and supplementary files (Rummagene). Names were converted to human gene symbols, whatever the organism studied; row order is not kept.

Column: elife-99172-supp2.xlsx-Feuil1-Gene_names_primary
Genes (152): ACAA2, ACTB, ACTC1, ACTG1, ACTN1, ACTN4, ACTR1A, ACTR1B, ACTR2, ACTR3, AGFG1, AHNAK, ANXA11, ANXA2, ANXA6, ARFGAP1, ARPC3, ARPC4, ARPC5, ATP5F1A, BAIAP2, BIN1, CALD1, CAPNS1, CAPZB, CCT2, CCT4, CCT5, CCT6A, CCT8, CDC42, CDK1, CFL2, CLIC4, CLTC, CNN3, COTL1, CRK, CSE1L, CTNNA1, CTTN, DAG1, DBN1, DBNL, DCTN2, DPYSL2, DSTN, DYNLL1, DYNLRB1, EEF1A2, EEF2, EHD1, ENAH, EPB41L2, EPB41L3, EPHA2, EZR, FERMT2, FKBP4, FLNA, FLNB, FLNC, FMNL1, FSCN1, GAPDH, GNA13, GNAI2, GNB1, GNB2, HDGF, HLA-A, HLA-B, HSP90AA1, HSP90AB1, HSP90B1, IGF2R, IL18, IQGAP1, ITGA2, ITGA6, ITGAV, ITGB1, KRT14, KRT2, KRT5, KRT9, LCP1, LIMA1, MAP1A, MARCKSL1, MSN, MTHFD1, MYH10, MYH9, MYL12A, MYO1C, PALLD, PDCD6IP, PDLIM2, PDLIM4, PFN1, PFN2, PIP, PLEC, PLS1, PLS3, PPID, PPP2CB, PPP2R2A, RAB13, RAB1A, RAB35, RAB5C, RAC1, RAN, RANGAP1, RDX, RHOA, RHOC, S100A10, SEPTIN2, SEPTIN7, SPTAN1, SPTBN1, STMN1, STX3, TBCA, TCP1, TLN1, TMED10, TMOD3, TPM1, TPM2, TPM4, TUBA1C, TUBA3D, TUBA4A, TUBB, TUBB2B, TUBB3, TUBB4B, TUBB6, TUBB8, TXN, VASP, VCL, VCP, VIM, VPS37C, WDR1, YES1, YWHAH

Column: elife-99172-supp6.xlsx-TOT_TNT_EVP-Gene_name
Genes (185): AARS1, ACOT7, AHNAK, AK2, ANXA1, ANXA4, ANXA5, APRT, ARHGDIA, ASNS, BTF3, CACYBP, CALM3, CAPZA1, CBX3, CDC37, CFL1, CFL2, CLIC1, CLIC4, COTL1, CSRP1, DDX1, DDX39B, DHRS2, DHX9, DNAJB11, DSTN, EEF1A1, EEF1A2, EEF1B2, EEF1D, EEF1G, EEF2, EIF1, EIF3B, EIF3I, EIF5A, FABP5, FAU, FUBP1, G3BP1, G6PD, GAPDH, GDI2, GSTP1, HINT1, HNRNPA2B1, HNRNPC, HNRNPD, HNRNPF, HNRNPH3, HNRNPK, HNRNPUL1, HSP90AA1, HSP90B1, HSPA5, HSPA9, HSPB1, HSPD1, HSPE1, HSPH1, ILF3, KHSRP, KRT18, LAP3, LARP1, LASP1, LCP1, LDHA, LDHB, LGALS1, LGALS3, MAT2A, MCM4, MCM7, MDH1, MDH2, MIF, MSN, MTHFD1, MYH9, MYL12A, MYL6, NAMPT, NASP, NPM3, NUCLEOLIN, NUDC, P4HB, PABPC1, PCNA, PDIA3, PDIA6, PFDN2, PFDN5, PFDN6, PFKP, PFN1, PGAM1, PKM, PLIN3, PPA1, PPP2R2A, PRDX2, PRDX5, PRDX6, PSAP, PSME1, PTBP1, RANBP1, RDX, RPL10A, RPL11, RPL12, RPL13A, RPL14, RPL21, RPL22, RPL23, RPL23A, RPL24, RPL26, RPL27, RPL28, RPL29, RPL30, RPL31, RPL34, RPL36, RPL36AL, RPL38, RPL5, RPL8, RPL9, RPLP0, RPLP1, RPLP2, RPS10, RPS19, RPS28, S100A10, S100A11, SERPINH1, SFN, SHMT2, SMS, SNRPE, SPR, SRP9, SRSF1, SSB, SSBP1, ST13, STIP1, STMN1, STRAP, SYNCRIP, TAGLN, TAGLN2, TALDO1, TGM2, TKT, TMSB4X, TPI1, TPM3, TRIM28, TUBA3D, TUBB2B, TUBB3, TUBB4B, TUBB6, TUBB8, TXN, UGDH, UPF1, VBP1, VIM, YARS1, YBX1, YWHAB, YWHAE, YWHAH, YWHAQ, YWHAZ

Column: elife-99172-supp6.xlsx-TNT_EVP-Gene_name
Genes (99): ACOT7, AHNAK, ANXA1, ANXA4, ANXA5, APRT, ARHGDIA, ASNS, CACYBP, CALM3, CAPZA1, CDC37, CFL1, CFL2, CLIC1, CLIC4, COTL1, CSRP1, DSTN, FABP5, G3BP1, G6PD, GAPDH, GDI2, GSTP1, HINT1, HSP90AA1, HSP90B1, HSPB1, HSPH1, KRT18, LAP3, LASP1, LCP1, LDHA, LDHB, LGALS1, LGALS3, MAT2A, MDH1, MIF, MSN, MTHFD1, MYH9, MYL12A, MYL6, NAMPT, P4HB, PDIA3, PFDN2, PFDN5, PFDN6, PFKP, PFN1, PGAM1, PKM, PLIN3, PPA1, PPP2R2A, PRDX2, PRDX6, PSAP, PSME1, RANBP1, RDX, S100A10, S100A11, SERPINH1, SFN, SMS, SPR, SRP9, ST13, STIP1, STMN1, STRAP, TAGLN, TAGLN2, TALDO1, TGM2, TKT, TMSB4X, TPI1, TPM3, TUBA3D, TUBB2B, TUBB3, TUBB4B, TUBB6, TUBB8, TXN, UGDH, VBP1, VIM, YWHAB, YWHAE, YWHAH, YWHAQ, YWHAZ

Column: elife-99172-supp6.xlsx-TOT_EVP_TNT-Gene_name
Genes (117): ACLY, ADSL, AIMP1, AIMP2, BAG2, CAD, CCT2, CCT3, CCT4, CCT5, CCT6A, CCT7, CCT8, CD151, CD44, CD63, CD9, CDC42, CLTA, CLTC, CLU, CNP, COL12A1, COL1A1, CSPG4, CTNNB1, DAG1, DDX21, DNAJA1, DNAJA2, DSP, DYNC1H1, EDIL3, EIF2S2, EIF3C, EIF3E, EIF3H, EIF3L, EPHA2, EPRS1, FASN, FERMT2, FN1, FSTL1, FTH1, FTL, GPC1, H1-0, H1-2, H1-4, H2AZ2, H2BC13, HNRNPL, IARS1, IGF2R, IGSF8, ITGA2, ITGA3, ITGA5, ITGA6, ITGAV, ITGB1, KIF5B, KPRP, LGALS3BP, MACROH2A1, MFGE8, MVP, PAICS, PARP1, PCBP1, PDCD6IP, PLAUR, PLOD1, PPM1G, PRKDC, PRPF19, PSMA1, PSMA2, PSMA4, PSMA5, PSMA6, PSMB1, PSMB6, PSMC2, PSMC5, PSMD1, PSMD11, PSMD3, PSMD7, PSMD8, PSME3, PTGFRN, RAB35, RAC1, RAP1A, RARS1, RHOA, RPS27A, RSL1D1, RUVBL1, RUVBL2, SCAMP3, SDCBP, SF3A3, SNAP23, SPARC, SRSF2, TCP1, TIMP1, TLN1, TPP2, VCP, VGF, WDR1, XRCC5, XRCC6

Column: elife-99172-supp6.xlsx-EVP_TNT-Gene_name
Genes (90): ACLY, ADSL, BAG2, CAD, CCT2, CCT3, CCT4, CCT5, CCT6A, CCT7, CCT8, CD151, CD44, CD63, CD9, CDC42, CLTA, CLTC, CLU, CNP, COL12A1, COL1A1, CSPG4, CTNNB1, DAG1, DNAJA1, DNAJA2, DSP, DYNC1H1, EDIL3, EPHA2, FASN, FERMT2, FN1, FSTL1, FTH1, FTL, GPC1, IGF2R, IGSF8, ITGA2, ITGA3, ITGA5, ITGA6, ITGAV, ITGB1, KIF5B, KPRP, LGALS3BP, MFGE8, MVP, PAICS, PARP1, PDCD6IP, PLAUR, PLOD1, PPM1G, PRKDC, PSMA1, PSMA2, PSMA4, PSMA5, PSMA6, PSMB1, PSMB6, PSMC2, PSMC5, PSMD1, PSMD11, PSMD3, PSMD7, PSMD8, PSME3, PTGFRN, RAB35, RAC1, RAP1A, RHOA, SCAMP3, SDCBP, SNAP23, SPARC, TCP1, TIMP1, TLN1, TPP2, VCP, VGF, WDR1, XRCC6

Column: elife-99172-supp6.xlsx-EVP_only-Gene_name
Genes (72): ACAN, ADAM10, AEBP1, AGRN, ATL2, BMP1, CHMP4B, CLEC11A, CLSTN1, COL4A1, COL4A2, COL5A1, COL6A2, COL6A3, COPA, COPS8, DDX18, DMBT1, ECM1, EEF1E1, EFEMP1, EHD4, FBLN1, FBN2, FST, GLIPR2, GOLM1, H2AX, H3-3B, H3-7, HARS1, HSPA13, HSPG2, INHBA, IST1, LAMA1, LAMA5, LAMB1, LAMB2, LAMB3, LAMC1, LAMC2, LOXL4, LRP1, LTBP2, LTBP4, MACROH2A2, MFAP2, MMP2, NID1, NOP56, NOP58, OLFML3, PARP4, PLAT, PLEKHB2, PTX3, PXDN, QSOX1, RBM39, RTN4, SERPINA1, SERPINE1, SERPINE2, STOM, THBS1, TINAGL1, TNC, TNFRSF11B, TOP1, TOP2A, U2AF1

Column: elife-99172-supp7.xlsx-Feuil1-Gene_names_primary
Genes (99): AARS1, ACTB, ALB, ALDOA, ANXA2, APRT, ARPC4, ASNS, ATP5F1B, BTF3, CCT2, CCT3, CCT4, CCT8, CLTC, DDX39B, DPYSL3, DSP, EEF1A2, EEF2, EIF3B, EIF4H, FASN, FLNA, GAPDH, GOT2, HNRNPA2B1, HNRNPAB, HNRNPK, HNRNPU, HSP90AA1, HSP90AB1, HSP90B1, HSPA4, HSPA8, HSPA9, KARS1, KPNA2, LDHA, MAT2B, MDH2, MYL6, NACA, NUCLEOLIN, PCBP2, PDIA3, PDIA6, PFDN2, PKM, PPIA, PRDX2, PSMA7, RAN, RBM3, RBMX, RPL12, RPL13, RPL14, RPL18, RPL23, RPL27A, RPL30, RPL31, RPL35, RPL4, RPL7, RPLP2, RPS12, RPS13, RPS16, RPS17, RPS19, RPS2, RPS23, RPS24, RPS25, RPS28, RPS3, RPS3A, RPS4X, RPS7, RPS8, RPS9, RPSA, SET, SHMT2, SLC3A2, SNRPD3, ST13, SYNCRIP, TAGLN2, TUBB3, TUBB4B, VCP, VGF, VIM, YWHAE, YWHAG, YWHAZ
